Paper: PMC6989614
Gene lists read by software from the paper's tables and supplementary files (Rummagene). Names were converted to human gene symbols, whatever the organism studied; row order is not kept.

Column: Table_1.docx-0-F
Caption: as well as log phase gene expression with or without the supplementation of furfural (**Supplementary Table S1**)  Click here for additional data file
Genes (10): F12, F5, F11, F8, F7, ATP5PF, F3, F2, F10, F9
